Paper: PMC7930997
Source: Rummagene, which extracts columns of genes from supplementary tables. Genes are given as human symbols even where the study used another organism, and not in the table's order.

Column: mmr-23-04-11929.nxml--Unnamed_3
Caption: expressed with confidence (Table I) and 20 proteins in the liver samples with confidence (**Table II**)  Differentially expressed proteins in the liver samplesGene nameHPPSMB10GPX1HOGA1NIT1MUP5RBP1GCLMATP5FLAATP5A1ACSM1GSTLGALS5BDH1HINT2HBA1PLEC1CCDC13
Genes (14): RBP1, PLEC, PSMB10, HOGA1, BDH1, HBA1, HINT2, GCLM, ATP5F1A, ACSM1, CCDC13, HP, GPX1, NIT1
